Paper: PMC7437866
Source: Rummagene, which extracts columns of genes from supplementary tables. Genes are given as human symbols even where the study used another organism, and not in the table's order.

Column: pgen.1008967.s012.xlsx-Comparison_to_Other_Screens-RNA-seq_all_differentially_expressed
Caption: mRNAs (fold change ≥ 2 or ≤ -2, q ≤ 0.05) (Fig 2B and **S1 Table**)  RNA-seq analysis of PAX9-depleted MCF10A cells relative to siNT control.Tab 1. Cufflinks [89] results from the RNA-seq analysis. See Materials and Methods for further details. Tab 2. Comparison of the RNA-seq hits to genome-wide siRNA screens for ribosome biogenesis factors (Farley-Barnes et al [34], Badertscher et al [57], and Neumüller Yeast and Neumüller Drosophila referring to the siRNA screens in yeast and Drosophila, respectively [58]). A 1 denotes a mRNA that was included as a hit in that siRNA screen, while a 0 indicates that the mRNA was not considered a hit in that screen. For the second column, a 1 denotes that the mRNA had decreased expression (fold change ≤ - 2) in the RNA-seq dataset, while a 0 indicates denotes that the mRNA had increased expression (fold change ≥ - 2) in the RNA-seq dataset. Tab 3. Comparison of all RNA-seq differentially expressed mRNAs to 3 databases of nucleolar proteins: the Human Protein Atlas [52], the NOPdb [51], and nucleolar proteins in human T-cells from the Gautier laboratory [50]. A 1 denotes a mRNA that was included in the indicated database, while a 0 indicates that the mRNA was not included in the indicated database. For the second column, a 1 denotes that the mRNA had decreased expression (fold change ≤ - 2) in the RNA-seq dataset, while a 0 indicates denotes that the mRNA had increased expression (fold change ≥ - 2) in the RNA-seq dataset. Tab 4. Comparison of all RNA-seq differentially expressed mRNAs to genes differentially occupied by PAX9 in the vertebral columns of E12.5 mice by PAX9 ChIP-seq (Sivakamasundari et al. [54]). A 1 denotes a mRNA that was regulated in the ChIP-seq experiment, while a 0 indicates that the mRNA was not regulated in the ChIP-seq experiment. For the second column, a 1 denotes that the mRNA had decreased expression (fold change ≤ - 2) in the RNA-seq dataset, while a 0 indicates denotes that the mRNA had increased expression (fold change ≥ - 2) in the RNA-seq dataset.(XLSX)  Click here for additional data file
Genes (1483): RNF128 MCL1 DZIP1 LMNTD2 TUFT1 FANK1 NNMT CTSV RASSF7 FBXW10 NOA1 LRAT SNX10 BACE2 CRACDL GREB1 PDK4 IQGAP3 CPQ COL28A1 MCOLN2 FAXC TRIM74 CYP4X1 IFI27 CROT KIF14 PCDHAC2 FBXO5 HSPA2 GLDC SLC46A1 CADPS2 KNTC1 DUOX1 CDC20 HPR CKAP2L KAZALD1 PLAT BAIAP2L2 TRIML2 THEMIS2 TNS2 CDH1 ARHGEF25 NEK2 SPATA6L TP53I3 SNTB1 SH2D5 SMOX MTSS1 H2AZ1 KRT23 CEACAM6 SIX4 CSTA CPEB3 PCDHA8 ZNF823 ASNS ADTRP TRIM62 ZNFX1 C1orf116 MYO16 FBXO32 VGLL1 FICD RPSA HRK ELF3 SLC47A2 MT1F CCNB2 TREM1 TTLL1 CDC45 ZDHHC11 APOBEC3B STMN1 EDN2 CHST2 SRPX2 CHAD MCM5 ELOVL6 FPR1 C1QTNF1 ZNF611 GAREM1 SLC45A3 TPX2 PDPN ANKRD54 NUSAP1 CENPW ADHFE1 CDC7 TMEM268 MAF MCAM CD82 DENND2C APOBEC3A IFI44 BLMH VSIG10L H2AC7 PCDH9 IFNGR2 CNTLN LASP1NB NTF4 SAMD9L VSIR GPR27 GRAMD1A FZD1 ANKRD30BL SCD5 PLIN1 PHF19 GPX8 NLRP1 SGK1 LGALS9 PLXND1 ALDH1L1 SHCBP1 CDCA5 ATOH8 ADORA2B CPEB2 GLT8D2 CRAT GPR141 ERVMER34-1 NUP62CL CYP4B1 PROCR TMEM237 SMCO4 ADAM19 SPC24 DTYMK SLC5A6 THBD MACC1 TCN2 PLEKHO1 PLP2 DLGAP5 POC1A LIPG LCN2 ERBB3 TRAK2 SLIT2 SHISA5 PON2 ANKH MRAS TNIP3 DLX2 SPRR2D NRARP MKI67 LPCAT1 WSB2 GPC4 KIF4B PRDM1 ABTB3 GDPD3 KCTD15 FAM47E-STBD1 CBX1 TENT5A NPR2 KANK2 LRP3 VIM CYP1A1 PARVB NUF2 PLCD1 EIF3E SGCE ESCO2 FAM174B IQGAP2 NAMPT TUBE1 GSN SEMA4B GINS1 CCN5 NCEH1 CDSN ZBED2 BMF DNAJC28 CCNJL TMEM216 HMGA1 IFITM10 METRNL ERMP1 TUT7 STARD5 DUSP9 IFIT3 MYBPHL PLIN5 IL11 ZDHHC1 CYP1B1 SLAMF7 TMTC2 PAX8 CENPM RASSF6 SNCAIP FHL1 PNMA8A PRR16 CLCN5 CXADR ISG15 LAPTM5 H3C6 OCLN FSTL3 MAP3K7CL KRT6B ZSCAN31 FOXO6 DUSP8 VCAN LBH TRAIP H3C4 LOX CDKN3 FHOD3 KLHDC7B OAS2 EFNB3 CHRNB1 ZNF846 NFATC2IP PLPP2 AIF1L MYLK PRC1 PYCR1 CDKN1C NPL RPL22L1 SGO1 ZNF701 POSTN BEGAIN PERP ZFAND1 HRNR H1-2 GMFB FAM151B MOCOS ZNF32 PRKCE ADGRG1 SERPINB13 SNRPA PLEKHA7 TNS1 PTGR1 SPRR3 FLT3LG FYB1 SPINK5 GALNT15 TUB PLK1 LBR HABP4 FLRT3 RBMX CHST7 POGLUT3 ARL4D HELZ2 ASIC1 B3GALNT1 ZNF852 NGFR CIT CASZ1 RNF125 LMTK3 NUDT21 DCN FMN1 ATP10B KRT85 GFUS SLC44A2 KXD1 PXDN RPL5 CBFB TP53AIP1 TENT5B AKR1C2 CHRNA9 WNT3A FAM78B GPRC5A AMN1 KBTBD8 CCDC78 SLC25A6 RBL1 NELFA TINCR FTL UBE2C LRG1 GOLT1A HECW2 GASK1B TBL1X NRIP1 ARHGEF10L TMC7 EPS8L1 HS3ST1 CBS PLD5 HSPA8 IGFBP4 SLITRK4 OLFM4 ANK2 TSPAN10 LRP4 NPM3 ZNF93 DQX1 FGL1 ANKRD2 BFSP1 VIPR1 SMARCA1 SAMD9 IGSF9 FANCD2 RNF152 TFAP4 GK GCNT3 USP18 AMY2B ARHGAP11B NRCAM EOMES RPS23 CD14 IARS1 STEAP1 ZNF222 SOCS1 SLC43A3 MND1 TENM3 IMPDH2 ROGDI MEGF6 LMO4 SOCS3 PLK2 DDN C21orf58 SEMA4C SELENOP SLC1A4 MMS22L SLPI IFITM2 TOP2A CCDC107 ARL14 CCNA2 KRT10 FBXO17 MAD2L2 FOXA1 GLI4 NFATC4 DLL3 DAPK1 ADGRF1 DAPP1 TMEM144 MYBL2 SLC20A1 SEMA6C S100A7A MEFV ZNF320 SLCO3A1 PADI2 TSPAN9 FRMD4A HNRNPA1 KRT83 C1orf74 NOB1 E2F8 ABCD2 ATOSB TONSL PSIP1 NTAQ1 RPS6 RRM1 C3 RHOB SLC25A45 MRPL10 ALDH1A3 SIRPB2 ETV5 MME MC1R BACH2 CMTM6 SNED1 TIMP1 UGT1A8 PHF7 ARHGAP25 SFMBT2 PPIH KCP BUB1 MAP7D2 KHDC1 SYNPO MRPL45 MAB21L3 KIF15 BNIPL STAC NUP37 GSDMD SERPINE2 PRKCA CIP2A PRODH SLCO4A1 TGM1 TP53INP2 CDCA7 UBA7 SLITRK6 FOXQ1 RMI2 MED30 STK38 KLF15 LCE1B ETS2 NOD2 OAS3 PCDHA6 NEBL ARMCX3 RIGI NACC2 NUDT1 CARD18 AOC2 PDZK1IP1 FOXP1 RGS10 UGT1A3 HPRT1 DLL1 PCDHAC1 PRRT2 WNT7B RAB11FIP4 SLC7A11 RAN ID2 AOX1 FBXO10 SULT1E1 LYN MYB ADRB2 RPS28 ZNF496 CLSPN PMP22 STMN3 CCNB1IP1 UPP1 RUMY3 RPL13A C1R SLC26A9 RNPC3 CHI3L1 STBD1 SOWAHB BICC1 SLC34A3 ZNF675 CDC6 DNAJB2 TNFSF14 S100A12 DDC SERPINB3 SEMA6B TNFRSF6B TBC1D5 SOCS2 SNRPF FXYD3 ZNF91 IPO5 STEAP2 NOTCH4 SLC27A2 COXFA4L3 SPARC HR ZNF253 KIFC1 KLHL38 UGDH FLI1 FAM241A SPRR2G HMGN2 GPNMB TMPRSS11E LTF HMOX1 HDAC9 ESR2 ADSL DHX58 KIF4A FYN PIMREG CCDC150 ZNF671 RAB25 MYORG LRFN1 CPNE2 IL17RE LRP8 CRTAP PAK1 FOXF2 ANP32B TSTD1 SERPINF2 ADM ZNF528 RUMY2 TMPO EPHB6 PLEKHG4 SKIL KIF22 NPM1 MT1E SNRPB2 MB21D2 DDX60 CA13 CDCA3 GADD45A PIP4P2 TSC22D1 TMEM63C GGT6 RHCG SGO2 PYGO1 PCK2 ZNF561 ABHD5 DEPDC1 CLDN4 GNAO1 AMIGO1 NCAPH FLVCR2 ETV1 KIF18B EDN1 LIFR PSMB9 GREB1L NASP RPSA2 KIF3C STC2 WNT9A PCLAF RAB36 SEMA6A SAT1 PGM2L1 RBMS3 ZNF552 FBXO36 GRIN2D MID2 CST3 NADK2 GPC2 BSPRY IGFL1 MILR1 TBC1D1 ATP5F1A SPRR1A HIC1 PSRC1 FXYD2 UGT1A9 ST3GAL6 GCH1 CPA4 SRGAP2 CEP128 CYP2D6 PSAT1 ADSS2 AP5B1 PPL RORC EYA2 NR4A1 BRCA2 GRAMD2B LZTS3 CCDC169-SOHLH2 TRAF5 PID1 ELK1 LURAP1L PXDC1 MRPL11 TSEN15 CYSRT1 WDHD1 PBK ABAT CKLF-CMTM1 ALDOC KRT4 SERPINA1 CHAF1B REEP6 EPHA4 MAP2 FOLR1 CTDSP2 CLEC2B FAT4 TIGAR GPM6A RGS2 MEX3B TWSG1 SORBS2 SMARCD1 MINDY2 WNT10A SPRY4 MUC20 PYHIN1 BLM MMP28 CLEC2D GINS2 PLAUR NFE2 PPP1R14C DEPDC1B TNFRSF10C GBP3 EHF TEC RGS3 AKR1C1 CAMSAP3 ULBP2 UCN2 FANCG IFITM3 THG1L EIF4EBP1 RAPGEF3 SERPINF1 HSD17B11 GNG11 RAP2B ABCA7 PRPS2 TGFB1I1 PRELID3A SUV39H1 CAMK2B CLCF1 ANGPT1 SOX9 CSF1R NOTCH3 MCC CHEK1 CPS1 BRCA1 C18orf32 TMX4 GTSE1 PCBP4 SLC29A3 NCF2 TSPAN5 PKP2 AZGP1 FEZ1 SMIM13 PANX2 FBXO39 SCN3B MBTPS2 CENPI CXCL2 APCDD1 TMEM231 CCNA1 UNC5B SLC16A2 TMEM45A LSP1 ID1 APOBEC3A_B EVA1B SOX4 RPL17 PCDHB4 TACSTD2 LSM6 CREB5 PROM2 PCSK4 C5 IFI6 MMP2 EPHB3 NEMP1 NRTN PLEKHF1 E2F5 LY6E SLC17A5 GGT5 PLXNB3 SESN3 FRK IFIT1 IL1RN VGLL3 GAN NR4A2 EOGT TIMP3 ZBTB43 CHTF18 SPRR1B ATP6V0A4 TMCC3 MELK MFSD2A MT2A TBC1D30 KIF2C TSPAN7 N4BP1 LMF1 HOXC13 F5 C1QTNF6 ZNF841 DEK BMP2 ZNF813 NXPH4 SOHLH2 ZNF581 PBXIP1 CENPH ZNF329 PCDHA7 POLQ ATP8B2 PATZ1 RUMY1 C14orf93 DSCC1 VNN2 HADH SPSB1 ACTR3B TRIM15 CNGB1 CDH16 PCDHA10 PHGDH CA9 CD1D LTBP1 CENPE NADSYN1 LRIG1 CDR2L PLCL1 HOGA1 SULT1B1 VANGL2 ACP3 RARRES1 CLDN23 ANKRD18B CARS1 PTHLH DEFB1 ZBTB7C ROR1 GCNT4 SERPINB4 RTN4RL2 TACR2 CEP55 ACOX2 KCNQ5 CKS2 CPVL CMTM1 FAM47E SNN TK1 ARHGEF37 LMO7 PCDHA13 EIF4B TVP23B GRHL1 CKS1B IFIT2 B4GALT3 SLC23A3 ZNF443 GJC2 MTHFD1L OVOL1 TP73 TRIM16 SKA1 DHRS3 CLDN16 HS3ST3A1 ERCC6 FGFR3 DYRK4 ZBED3 PAPLN CREBL2 EXO1 BOD1L2 TOM1 NHLH2 TPPP PXK CFAP251 ARNT2 EIF2S3 STAMBPL1 TTK STEAP4 EMP3 HOPX TMEM125 PROX2 RHBDL2 PCDHA12 PTMS ZNF493 SEH1L CAVIN2 PGBD5 ADAMTS7 CRYBG2 COL1A1 TINF2 SPAG5 PDE7B EMP1 HSPB1 CENPQ CRABP2 AURKA DSG3 AKAP13 KRT6A HSPB8 CALML3 GAST CES1 GAB2 ENPP4 ATAD5 FOXC2 TIMM9 LIPK KIF20B HSH2D PCDHA9 ARRDC4 PCSK5 NTN4 SOX6 UGT8 PGLYRP4 PTTG1 CYLD DKK1 BATF3 CDCA8 LMNB1 KLK7 KCNK15 ZNF790 CYP4F3 SCARA3 PKIB SLC30A1 RPS9 PCOLCE2 SLC1A1 SMAD6 EPPK1 CA2 C18orf54 FRAS1 PRSS21 FBN2 ESPL1 TRNP1 CAPN6 ARHGAP11A SNAI1 CD36 ADORA1 LARP6 LRATD1 S1PR4 NUP210 MGLL CYP21A2 ACACB UBALD2 RPS2 CYB5R1 BTG1 MAPK4 ALDH3B1 MEAK7 EIF2A FRMPD2 SMPD1 ARRB1 CHN2 MAFB ZNF488 NDOR1 KLK10 ZNF518B GBP1 SIPA1L2 GRB14 MX1 GNAT2 HEATR6 GCSAM SH3TC2 ANKRD22 POF1B PCDHA1 H2BC21 ANKS1B RAB26 PAQR7 NKPD1 PTGFR AMOTL2 RPL17-C18orf32 CCSER2 CENPK MMP17 RCCD1 PLAC1 KLHDC8B ALPP PDIA6 RNASEH2A GGH H2BC5 H2AC6 TPST1 KLF11 MUC16 SYTL2 DPYSL3 IKZF2 SIX2 SLC6A14 PECAM1 CD99L2 OSGIN1 DPH5 VSTM2L MAPK6 FUT1 KLK9 SNRPE TRIB3 RND3 FBXW10B ASPM RAD51AP1 H4C8 POLR1H LINGO2 PGAM2 CDKN2D COL7A1 CST6 PRR11 PLLP ANKK1 UGT1A4 DIAPH3 PLEKHG2 SFRP1 KCNK5 GRAMD2A IL3RA GPSM3 RTN1 GAS2L2 MCM2 CISH LONRF3 TAGLN2 IL17D GJA3 LTB HPGD MEST C5AR1 IGFBP3 ARL4C CES4A C11orf91 ARHGAP30 MCTP1 CPM EIF3L GPR155 APH1B VSIG1 DDAH2 DESI2 PIF1 USP13 NKD1 CYP27B1 CCN2 RPL10A ANXA6 MDM2 EPB41L2 PLPP3 TNFSF9 RSL24D1 ZNF254 DTWD1 PCDHB12 RNF207 ARID3A EPHX4 STRA6 PRIM1 NDC80 ID3 PAK3 DENND2D TP53INP1 ZNF431 NEDD9 SHFL PGBD3 PRKD1 MRPS27 EYA1 MCTP2 RGCC CNIH1 SMC4 BRIP1 SRGAP2C TRIB2 ODC1 APOLD1 ITGAM FXYD6-FXYD2 SRGAP2B OVOL2 LACC1 CHI3L2 OPTN CGN TRIM47 CCDC88B DSEL HOXB9 RCSD1 CKLF AKR1C4 TACC3 CENPU EREG IL6 COMMD10 KRT16 PNLIPRP3 PCDHA2 PDIA5 OSR1 HMGN3 GSDMC MYBL1 OLR1 REXO1 MAP3K20 FSCN1 PLAC8 GMCL1 GDPD5 LMO2 CENPF GATA2 GIMAP2 SHISAL1 GLB1L2 PPM1L HNRNPA1L2 SHISA4 ZNF605 CASP10 XRCC2 LEF1 CPSF1 PCDH1 TAF13 ESD SRCIN1 CDK9 GPR37L1 ZNF132 RHOV APOBEC3H GXYLT2 DYSF EVPLL RPL3 TSPAN18 RSAD2 MTHFD2 TMC6 FAM25C TTC9 PINK1 PCDHA11 HMGB3 CD320 PLK4 PYROXD2 RIPK2 CDKN2C MAPK15 PDIA4 TBX2 PLA2G4E IVL TACC1 AURKB CPEB4 SRSF12 CCNB1 SERPINB2 KDR HSF2BP CCDC169 FAM107B MXRA8 RTTN SPATC1 PSCA ASF1B PRXL2A COQ8A SRPX CACFD1 PDE4B CHGB NEK7 TTYH1 S100A7 WARS2 RAB11FIP1 RAMP1 CDCA2 NCAPD2 KIF18A AMY2A FN1 STING1 CALB1 H1-4 MAOA SFTPD GAS2L3 GIPC1 PLEK2 RUMY4 TMEM97 FXYD6 CXCR1 ZNF185 FAM81A AFAP1L2 CDK1 ADM2 SEMA3C CMPK2 DBF4B MCM6 PCSK6 ATF4 ZNF367 INSC PDE4D MRC2 IFI44L MUC19 FBXO4 HES2 SAP30 SPDL1 RGMA KRT81 COL2A1 CEL FAP SPON1 ZNF503 COL4A2 GHR RNASEH2B NEIL3 PLEKHA6 KRT6C CYP4F2 RFC3 MNX1 CCDC80 SERTAD4 RPL12 ZEB2 CCDC9B IRF7 PDK3 ADGRF4 ORC6 SP6 JKAMP SYNE3 CFB PTPRZ1 B3GNT2 UGT1A1 ZNF107 PPFIA4 PARPBP CAPN8 ERV3-1 VWCE MT1X CCDC34 PRR36 WNT2B KCNS3 CAP2 CDKN1A FOXL1 CDK6 NECTIN4 NTSR1 TRPM4 CDKL3 OSMR SLC7A8 C5AR2 ZNF711 RHPN2 UGT1A7 TG SIGIRR PRRX2 MYEOV FZD4 ABCD1 UGT1A5 TXNRD1 PI3 LONP1 KCTD11 CTSS GPT2 GALNT14 BIRC5 RPL23 FAM43A HMMR KIF21B CCL28 PPARG C1orf54 MALL SLC26A1 RAB20 MUC21 MAP2K6 SLC9C2 LGI4 SEZ6L2 UGT1A6 IL22RA2 ZNF117 SLC37A2 RNF31 KNL1 HERC6 HMGB2 ZWINT NLE1 PLCH2 HJURP FMO5 TNFSF10 CDH2 CPE CENPA CPD PSMG1 TIFA FKBP10 RTEL1 ZNF583 EPCAM ADSS1 DSC2 FBL PIK3C2G PCDHA5 UGT1A10 DCUN1D3 NMU KIF11 SOX7 SLC2A5 ALDH3A1 TAFA2 CDT1 ITGA10 S100P RAET1L KCNK2 SCG2 ZNF708 MLF1 APOL2 STAC3 DUOXA1 DDX60L FADS2 F3 NCAPG2 KRT80 SHMT2 TMPRSS13 LRR1 DPYD ST6GALNAC2 PCDHA3 MANEA CFLAR CHAC1 SLC2A12 SLC6A11 PAQR8 DOCK10 ERFE SPC25 ALDH1L2 MCM10 LYPD3 RALGPS1 AKR1B1 ALDH3B2 PRR5L MARCO MAD2L1 IRF9 MGAT4A MFF PIM1 PCDHA4 ATAD2 ANKRD33B SAPCD2 PLEKHG1 STARD13 LFNG COL4A1 SERPINH1 HELLS HMGA2 ALPK3 RIPK4 UBAP2 ABCA12 GMDS ISOC1 QRFPR CBX5 CYP4V2 XBP1 CTXN1 CENPN NOTCH1 SLC43A1 CD24 HP UBE2S BEND6 PNPLA7

Column: pgen.1008967.s012.xlsx-Nucleolar-RNA-seq_all_differentially_expressed
Genes (286): FPR1 MAD2L2 ACTR3B KIF18B KRT83 POLR1H TPX2 E2F5 FHL1 TACSTD2 HECW2 SAPCD2 TAF13 PIMREG ATOSB CDK1 TAGLN2 PSIP1 OPTN LYN PYCR1 NASP KIF2C SOX7 RAN GMFB HNRNPA1 ADTRP EIF3L MCM6 NLE1 FANCG PGAM2 GPC2 TBC1D1 ORC6 LONP1 PSCA PLXNB3 MRC2 FRAS1 SOWAHB CENPH KRT4 ANKRD18B KLK10 TBL1X NUDT21 MXRA8 KIF11 CDK6 FBXO36 CRABP2 FANCD2 ZEB2 CPS1 LTBP1 RPSA2 OSMR RTTN EIF2A H1-4 CLCF1 RPL17 MAP2 CA13 CCNA1 ZNF117 RPL23 CDCA8 RFC3 PLEKHG1 CHI3L2 KXD1 MAOA SNRPE NCAPG2 STRA6 NUSAP1 RPL13A SP6 TIMM9 DEK PDK3 TSEN15 RPS9 SMARCA1 TTK AKR1C1 MRPL11 EPHB6 RPL17-C18orf32 EIF3E AURKA HMGB2 KRT81 E2F8 PDIA6 NPM1 STMN1 PHGDH DHRS3 LBR LURAP1L CCL28 FBXO10 ANXA6 CBS DDX60 TUB NKD1 SNX10 ZNF583 HS3ST1 RBMX HMGA2 IMPDH2 H1-2 CBFB ISG15 SNRPB2 H2BC21 PLD5 TXNRD1 HMGA1 DTWD1 HSPA2 GREB1L POSTN COL1A1 TIFA RPL22L1 CYB5R1 FSCN1 TOM1 SPC24 CFLAR LRP4 HMGN3 BLM GPRC5A ALDH1L2 RGCC KRT85 CCNB2 AKR1C2 SNRPF RNF125 FN1 RPS2 RPL12 ALDOC IPO5 PRPS2 SKIL MEAK7 TMPO SHMT2 H2AC7 PRDM1 NRIP1 N4BP1 CBX5 ZBTB43 MC1R MAFB KIFC1 MTHFD1L F5 FAM47E RAD51AP1 PBXIP1 HELLS NCF2 PDE4D STARD13 RPS23 HSPB1 GGT5 ZNF320 H3C6 VGLL3 FBXW10B MTHFD2 NOB1 HSPA8 NPM3 LMO4 KRT6A H3C4 IQGAP3 ERMP1 S100A7 CCDC34 RSL24D1 FGFR3 ZNF790 KRT80 USP13 ATP8B2 H2AC6 IARS1 TNFSF9 MYBL1 MCM10 NCAPD2 KRT16 MUC16 GASK1B MKI67 ANP32B ATP5F1A SERPINE2 CCNB1 NUP210 EDN1 H4C8 HADH SIGIRR MCM2 SNRPA TTLL1 SERPINH1 VIM RPL5 COL2A1 FBL ARNT2 BRCA2 CTSV PTMS HMGB3 FOXA1 CDK9 DENND2C GRAMD2A PIM1 KIF4A VCAN TOP2A PLP2 H2BC5 ZNF367 AURKB RPL10A LBH HJURP RRM1 SMC4 MRPS27 PCDHAC1 HMGN2 ARHGAP11A SERPINF1 PCDH1 HNRNPA1L2 MAD2L1 LMNB1 RPSA DEPDC1 TRIB3 ATAD2 SFRP1 GSN KRT6C SLC25A6 NACC2 PAX8 MNX1 H2AZ1 FYN ALDH3A1 RSAD2 EXO1 PDIA5 PCK2 RPL3 RPS6 CBX1 TRIM47 EIF2S3 KRT6B KRT10 MCM5 PPIH FKBP10

Column: pgen.1008967.s014.docx-0-Target_Gene_Name
Caption: ** p ≤ 0.01, and * p ≤ 0.05. Primer sequences are shown in **S3 Table**  List of primers used in this study.For each target, the forward (F primer) and reverse (R primer) sequences are listed in the 5’-3’ direction. Where applicable, the PrimerBank ID number [96] or citation [97–102] is also listed. N/a indicates primers designed for this study that were not previously published or included in the PrimerBank database.(DOCX)  Click here for additional data file
Genes (12): HMGA2 PAX9 NUSAP1 SOX7 RPL5 RPS28 CCNA1 TRIB3 UBE2T RPS6 FBL RPS9
